Paper: PMC8320746
Gene lists read by software from the paper's tables and supplementary files (Rummagene). Names were converted to human gene symbols, whatever the organism studied; row order is not kept.

Column: Table_4.xlsx-Up-regulated_proteins-Unnamed_2
Caption: (fold change < 0.67, P < 0.05) upon DTMUV infection at 24 hpi ( **Supplemental Table S4**)  Click here for additional data file
Genes (78): CNP, FAU, TAP1, LYAR, ADAR, RANBP2, YBX3, CIAO1, EIF3L, RPL24, RGPD4, PUM1, IFITM2, SEPTIN9, IARS1, TLR3, AFAP1, UFL1, RANGAP1, ISG15, CDC45, ARPC1B, UBE2I, DOCK7, RNF213, PHGDH, RPS10, MX1, MAP4, USP10, MMS19, CNBP, ERAP1, SUMO1, G3BP1, PHLDB2, PALM2AKAP2, RPL35, ERC1, ZNFX1, SEPTIN2, PODXL, MTHFD2, SEMA3C, MTDH, TRIM13, RPL38, ALDH1L2, ATXN2, NARS1, MCRIP1, FMR1, TDRD3, DHX58, TNIP2, TAP2, PTGS2, STAU1, TRIM25, PCK2, EIF3A, RAB11FIP1, CEP170, TOR1B, CMPK2, STAU2, YTHDF3, IGF2BP2, IFI35, PARP9, SLC38A2, MOV10, CKAP5, RPL21, CLIP2, CHD5, SUB1, ZC3HAV1

Column: Table_4.xlsx-Down-regulated_proteins-Unnamed_2
Caption: (fold change < 0.67, P < 0.05) upon DTMUV infection at 24 hpi ( **Supplemental Table S4**)  Click here for additional data file
Genes (103): MAT1A, HTRA1, ST3GAL1, CTSK, PDGFRB, BRD4, FHL1, CTHRC1, CPNE3, COL11A1, UGDH, FEN1, MMEL1, THBS2, SOD1, MPZL1, ADAM8, SDCBP, AACS, QPCT, HAPLN1, MRC2, ATP6V1B2, RUNX1, DKK3, FBLN1, NUTF2, TIMP2, NRP2, MFAP2, TXNDC17, ITGB5, GXYLT2, ITGA8, PLOD2, IGFBP2, S100A13, ANXA6, MCM3, DCN, COL4A5, PDLIM3, LOXL2, FGFRL1, COL5A1, XIRP1, ITM2A, LRRN4, LOXL3, MT-ND5, PAF1, TSPAN6, SPARC, COL12A1, COL18A1, STOM, CREB3L1, NEO1, PDLIM4, PTX3, GALE, KRT19, COL3A1, SLIT3, COL2A1, MFGE8, LUM, ADAM9, MYH10, SCPEP1, ATP6V1C1, BLMH, THBS4, OLFML3, TMEM263, BNIP3L, PRELP, FNDC3B, SH3BGRL, GAS1, SGCE, AK1, EDA2R, COL6A3, RNF13, RHOB, CEMIP2, ANTXR1, SYT11, ATP6V0C, CHST6, COL5A2, NRP1, SERPINB2, FTH1, COL1A1, CCDC80, UBA52, HBA2, DCHS1, COL1A2, PTTG1IP, ATP6V1A
